Paper: PMC12730616
Source: Rummagene, which extracts columns of genes from supplementary tables. Genes are given as human symbols even where the study used another organism, and not in the table's order.

Column: cancers-17-04014.nxml-Table_4-Immunostain
Genes (6): CDX2, GATA3, KRT7, PIP, SATB2, TRPS1
